Source: Rummagene, which extracts columns of genes from supplementary tables. Genes are given as human symbols even where the study used another organism, and not in the table's order.

Genes (5): CSRP2 GAPDH LCP1 TGFBI TGM2
Column: iovs-65-1-21_s001.xlsx-Sheet1-qRT-PCR_Primers_Sequences
Caption: accordance with established protocols. The internal control gene for the primer sequences given in **Supplementary Table S1**  Supplement 1

Paper: PMC10777872
